Source: Rummagene, which extracts columns of genes from supplementary tables. Genes are given as human symbols even where the study used another organism, and not in the table's order.

Genes (8): BLK CD40 ITPKC FCGR2A CASP3 ORAI1 SMAD3 ADAM17
Column: fped-07-00242.nxml--Gene
Caption: Genetic Studies in KD (**Table 4**)  Genetic biomarkers of Kawasaki diseaseITPKCORAI1CD40BLKFCGR2ACASP3TGFβR2SMAD3ADAM17MMP-11

Paper: PMC6591436
